Paper: PMC4175554
Source: Rummagene, which extracts columns of genes from supplementary tables. Genes are given as human symbols even where the study used another organism, and not in the table's order.

Column: mmc5.txt--Table_S4
Caption: cells. In contrast, clustering the PluriNet genes by CoV generated three subsets (Figure 4C; **Table S4**)  Table S4. List of K-means Clusters of the PluriNet Genes across Subcellular Fractions
Genes (193): AATF, ANAPC1, ANP32A, ANXA2, APOE, ARL4A, ARMC6, ATIC, AURKA, AURKB, BAG6, BAK1, BCCIP, BCL2, BIRC5, BLM, BRIX1, CASP6, CCNA2, CCNB2, CCND1, CCNE1, CDA, CDC45, CDK1, CDK7, CDT1, CEBPZ, CENPE, CHEK1, CTBP2, DAXX, DAZAP1, DCTPP1, DHCR24, DHFR, DIAPH1, DNMT3B, DSCC1, ERBB3, EWSR1, EXOSC3, EXOSC9, FBP1, FEN1, FKBP3, FOXO4, GADD45A, GAR1, GEMIN6, GMNN, GMPS, GOT2, GPRIN2, GRB7, HAUS1, HMGA1, HMGB1, HMMR, HNRNPAB, HNRNPK, HPRT1, HSP90AB1, HSPA14, HSPA8, HSPA9, HSPD1, HSPH1, ITGB3BP, KAT7, KIT, KPNA2, LCK, LSM1, LSM3, LSM7, LUC7L3, MCM3, MCM4, MCM5, MCM6, MNAT1, MRE11, MRPS12, MSH2, MSH3, MT1G, MTHFD1, MUTYH, MYBBP1A, MYC, NACC1, NFKBIB, NLE1, NME1, NME1-NME2, NOC2L, NOLC1, NOP56, NOP58, NPM1, NTAQ1, NTHL1, NUCLEOLIN, NUDT1, NUP153, NUP50, ORC2, ORC6, PA2G4, PAK1, PAK3, PBX1, PCNA, PELP1, PFDN6, PFN1, PHB1, PHC1, PHF10, PLPP2, PLSCR1, PMAIP1, PNN, PNP, POLD2, POLG2, POLQ, POLR1C, POLR1D, POP1, POP7, POU5F1, PPID, PPM1B, PRNP, PSIP1, PSMA3, PSMA6, PSMD11, PSME3, PTPN6, PXN, RAD51, RAD54L, RAD9A, RASL11B, RBM14, RBPMS, RCHY1, RFC2, RFC3, RFC5, RMND5B, RPA1, RPA2, RUVBL1, SEPHS1, SET, SIRT1, SLC19A1, SNRPC, SNRPE, SOCS1, SP1, SPAG5, SRSF2, SRSF3, SSB, STIP1, STRBP, STX3, STXBP3, SUPT3H, SYNCRIP, TDP2, TGIF1, TIMCC, TK1, TMPO, TOE1, TP53, TRIM28, U2AF1, VAMP8, VASP, WDR33, WDR77, WEE1, ZFP42, ZNF165, ZNF281, ZNF593

Column: mmc6.txt--Unnamed_1
Caption: (and vice versa). We tested this hypothesis by constructing three coexpression networks (Figures 4D–4F; **Table S5**)  Table S5. Gene Lists for Three Coexpression PluriNet Networks
Genes (194): AATF, ANAPC1, ANP32A, ANXA2, APOE, ARL4A, ARMC6, ATIC, AURKA, AURKB, BAG6, BAK1, BCCIP, BCL2, BIRC5, BLM, BRIX1, CASP6, CCNA2, CCNB2, CCND1, CCNE1, CDA, CDC45, CDK1, CDK7, CDT1, CEBPZ, CENPE, CHEK1, CTBP2, DAXX, DAZAP1, DCTPP1, DHCR24, DHFR, DIAPH1, DNMT3B, DSCC1, ERBB3, EWSR1, EXOSC3, EXOSC9, FBP1, FEN1, FKBP3, FOXO4, GADD45A, GAR1, GEMIN2, GEMIN6, GMNN, GMPS, GOT2, GPRIN2, GRB7, HAUS1, HMGA1, HMGB1, HMMR, HNRNPAB, HNRNPK, HPRT1, HSP90AB1, HSPA14, HSPA8, HSPA9, HSPD1, HSPH1, ITGB3BP, KAT7, KIT, KPNA2, LCK, LSM1, LSM3, LSM7, LUC7L3, MCM3, MCM4, MCM5, MCM6, MNAT1, MRE11, MRPS12, MSH2, MSH3, MT1G, MTHFD1, MUTYH, MYBBP1A, MYC, NACC1, NFKBIB, NLE1, NME1, NME1-NME2, NOC2L, NOLC1, NOP56, NOP58, NPM1, NTAQ1, NTHL1, NUCLEOLIN, NUDT1, NUP153, NUP50, ORC2, ORC6, PA2G4, PAK1, PAK3, PBX1, PCNA, PELP1, PFDN6, PFN1, PHB1, PHC1, PHF10, PLPP2, PLSCR1, PMAIP1, PNN, PNP, POLD2, POLG2, POLQ, POLR1C, POLR1D, POP1, POP7, POU5F1, PPID, PPM1B, PRNP, PSIP1, PSMA3, PSMA6, PSMD11, PSME3, PTPN6, PXN, RAD51, RAD54L, RAD9A, RASL11B, RBM14, RBPMS, RCHY1, RFC2, RFC3, RFC5, RMND5B, RPA1, RPA2, RUVBL1, SEPHS1, SET, SIRT1, SLC19A1, SNRPC, SNRPE, SOCS1, SP1, SPAG5, SRSF2, SRSF3, SSB, STIP1, STRBP, STX3, STXBP3, SUPT3H, SYNCRIP, TDP2, TGIF1, TIMCC, TK1, TMPO, TOE1, TP53, TRIM28, U2AF1, VAMP8, VASP, WDR33, WDR77, WEE1, ZFP42, ZNF165, ZNF281, ZNF593

Column: mmc2.txt--Unnamed_1
Caption: 2013 and defined three network regions, the clique, leaf, and disjoint regions (Figure 2A; **Table S1**)  Table S1. Gene Lists for the Full Coexpression Network, Clique, and Disjoint Regions
Genes (654): ABCB6, ABHD12B, ACLY, ACSBG1, ACTA2, ACTN4, ACTR3, ACY1, ADAMTS19, ADD3, ADGRA2, ADGRG2, ADHFE1, ADORA2A, AIF1L, AIMP2, ALDH7A1, ALG14, ALOX5, ALPK2, ANAPC1, ANK3, ANKRD20A1, ANKRD23, AP1M2, AP4M1, APC, APIP, APOC1, ARG2, ARHGAP23, ARHGAP8, ARPC1A, ARPC1B, ARSG, ATG9A, ATP23, ATP5F1E, ATP5PO, ATRIP, AUNIP, AURKB, BAD, BAK1, BLM, BLOC1S5, BOLA2, BOLA2B, BOP1, BPHL, BRF2, BST2, BTN3A2, BTN3A3, C12orf43, C2orf15, C6orf47, CA14, CA2, CAMKV, CAPN12, CAPN5, CAST, CBR3, CCDC180, CCDC86, CCM2L, CCNA2, CCND1, CCNE2, CD1D, CD72, CDC25A, CDH1, CDH3, CDK11A, CDK18, CDK7, CDKN1A, CDO1, CDS1, CEBPA, CEBPZ, CENPP, CENPS-CORT, CERS2, CERS6, CFAP95, CGN, CHKA, CHPF2, CHRNA7, CHST4, CHST6, CIITA, CISD3, CKMT1A, CKMT1B, CKS1B, CLDN6, CLDN7, CLK2, CLYBL, CNMD, CNNM3, CNOT1, CNTNAP2, COBL, COL9A1, COX17, COX20, COX7B, CPT1B, CRMP1, CSH1, CSH2, CSNK1D, CTAGE15, CTAGE6, CTSO, CTSV, CXADR, CYB561A3, CYB5R5, CYP26A1, CYP2S1, DAB1, DBNDD2, DCAF1, DCAF5, DDT, DDTL, DDX25, DDX39B, DDX55, DENND11, DENND2B, DEXI, DGCR6, DHFR, DHFR2, DHRS11, DIPK1B, DNAAF1, DNAJC25-GNG10, DNAJC9, DNLZ, DNMT3B, DPPA2, DPPA3, DPPA4, DPY30, DRAXIN, DSC2, EDNRB, EIF1AX, EIF2AK1, EIF2B1, EIF4A1, ELL3, EMC6, ENOSF1, ENTREP3, EPB41L5, EPCAM, EPHA1, EPHX3, ERAP1, ERCC6, ETFDH, FAAP20, FABP5, FAM133B, FAM149B1, FBLN5, FBXL6, FBXO32, FEN1, FGFR4, FHIP2B, FIMP1, FIRRM, FKBP10, FKBP1B, FKBP4, FOXA3, FOXD1, FOXM1, FTH1, GABRB3, GAL, GARIN5A, GBA1, GCNT2, GCSH, GET4, GGNBP2, GGT1, GH1, GLDC, GMPS, GNA11, GNG10, GNG11, GP1BB, GPC3, GPHRA, GPHRB, GPM6B, GPR137, GPSM1, GRINA, GSTM1, GSTM2, GTF2H2, GTF2H4, GTF2I, GTF2IRD2, GTF2IRD2B, GTPBP1, H2AC17, H3-3A, H3-7, H3C12, H3C13, H3C14, H3C15, H4C11, H4C12, HAP1, HAUS7, HEATR1, HERC5, HES6, HEY2, HIGD1A, HJURP, HLA-DOA, HMGB1, HMGN2, HMMR, HNF1A, HNRNPA1L2, HOOK1, HYOU1, HYPK, ICA1, ID1, IDH3A, IDO1, IER5L, IFNGR2, IGDCC3, IGFBP7, IGSF1, IGSF3, IL16, ILK, INO80B, INTS8, IPO7, IPPK, IQCJ-SCHIP1, IQGAP2, ISCA1, ITFG2, ITLN2, ITSN1, JAKMIP2, JARID2, JPH1, JPH3, JUP, KANSL1, KCNG3, KCNQ2, KCTD14, KCTD7, KIF1A, KIF4A, KIF5C, KLKB1, KNOP1, KPNA2, KRT18, KRT8, KRTCAP3, L1TD1, LAD1, LDHB, LGALS1, LGALS8, LIN28A, LIN28B, LPAR4, LRCH4, LRMDA, LRRN1, LSM1, LSM14A, LSP1, LTBP3, LTO1, LYPLA1, MACF1, MAGED4, MAGED4B, MAL2, MAP2K6, MAP4K1, MAPK8IP1, MARVELD2, MARVELD3, MAZ, MED22, MEST, MFSD2B, MME, MMP24, MOB3B, MPHOSPH9, MRM1, MRNIP, MRPL30, MRPL45, MRPS17, MRPS9, MSANTD3-TMEFF1, MSH5, MSMO1, MST1, MTA1, MTFP1, MTPN, MXD3, MXRA7, MYBBP1A, MYCN, MYO19, MYO5C, NAMPT, NBPF10, NBPF11, NBPF12, NBPF15, NBPF20, NBPF9, NECAB1, NELL2, NHP2, NLRP1, NME1, NME1-NME2, NMRK2, NMU, NPIPB3, NSUN5, NSUN7, NUP210, NUP50, NUSAP1, OFD1, OGDHL, OIP5, OMA1, OTX2, OVOL2, PAIP2, PATJ, PCCB, PCGF2, PCSK7, PDCL3, PDE9A, PDGFRA, PDIA3, PDXP, PDZD4, PEA15, PGBD3, PHB1, PHLDB1, PIGW, PIN4, PINK1, PLAAT3, PLEC, PLEKHG2, PLEKHM1, PMEL, PNCK, PNRC2, POLD4, POLG2, POLR2D, POU5F1, POU5F1B, PPAN, PPAN-P2RY11, PPHLN1, PPIAL4A, PPIAL4C, PPIAL4G, PPID, PPIL2, PRDM14, PRDX3, PRELID1, PRICKLE1, PRICKLE4, PRKCB, PRKCZ, PRMT5, PRODH, PROM1, PRR5-ARHGAP8, PRRC2A, PSMA2, PSMC1, PSMC6, PSMD4, PTGES, PTPRZ1, RAB25, RAB3B, RABGEF1, RABL2A, RABL2B, RAC2, RAD17, RAD54L, RAP1GAP2, RASEF, RBBP4, RBM14-RBM4, RBM4, RBM4B, RCC2, RCL1, RCN1, REP15, RGPD1, RGPD2, RGPD4, RGPD5, RGPD6, RIOX1, RLN1, RLN2, RMND5B, RNF5, RNPS1, RPL18, RPL23A, RPL24, RPL26L1, RPL35, RPL5, RPL7A, RPRM, RPS2, RPS3, RPS9, RPSA, RPSA2, RRAGD, RRS1, RUMY1, RUMY2, RUMY3, RUMY4, SACK1D, SACK1H, SAPCD1, SARNP, SBDS, SBK1, SCG3, SCGB3A2, SCHIP1, SCLY, SCML1, SCML2, SCNN1A, SCRN3, SCYL1, SCYL3, SERF1A, SERF1B, SERF2, SERINC4, SERPINH1, SETD6, SETDB1, SFRP2, SH2B2, SH3BP1, SH3GL3, SHANK3, SIK2, SKA1, SKA3, SLAIN1, SLC16A10, SLC16A9, SLC25A33, SLC25A39, SLC25A5, SLC27A3, SLC71A2, SLC7A2, SLC8A2, SLIT3, SLX1A, SLX1B, SMC3, SMC4, SMN1, SMN2, SMPDL3B, SMS, SNAI3, SNRPE, SNRPG, SNRPN, SNURF, SOX2, SOX3, SPC25, SPECC1L, SPINT1, SPNS2, SPOCK1, SQSTM1, SREK1, SRP19, SRRD, SRSF10, SSB, SSBP1, SSBP2, SSBP3, STAG1, STAG3, STARD5, STAT4, STING1, STRBP, SULT1A1, SULT1A2, SULT1A3, SULT1A4, SUN1, SUN2, SURF4, SURF6, SYTL2, TAC3, TAF10, TAF1C, TAF6, TAGLN, TBCA, TC2N, TCEAL2, TCF20, TCL1B, TECR, TEDC2, TERF1, TESK1, TFIP11, THBS4, THOC3, THUMPD3, TIMP2, TJP3, TKFC, TLCD3B, TLK2, TMEFF1, TMEM108, TMEM125, TMEM191C, TMEM50B, TNFRSF1A, TNNT1, TOMM6, TPM2, TPM3, TRAM1, TREH, TREX1, TREX2, TRIM59, TRIM71, TRIM73, TRIML2, TSPAN33, TSPAN7, TTYH1, TUBA1A, TUBA1B, TUBA1C, TUBA3D, TUBA3E, TWF1, TXNDC5, TYMS, UBE2F, UGT3A2, ULBP3, UNC5D, UQCRFS1, USP37, USP44, USP54, UTP11, VARS2, VCX, VCX3A, VCX3B, VDAC2, VIL1, VKORC1, VPS28, VPS33A, VPS52, WBP1, WBP2NL, WIPI1, WSCD1, YBX1, YBX2, YPEL1, YTHDC1, ZBTB46, ZBTB8A, ZFP42, ZFPL1, ZIC2, ZNF268, ZNF286A, ZNF430, ZNF443, ZNF519, ZNF551, ZNF593, ZNF625, ZNF770, ZNF799, ZNHIT3, ZPR1, ZSCAN10

Column: mmc2.txt--Unnamed_2
Caption: 2013 and defined three network regions, the clique, leaf, and disjoint regions (Figure 2A; **Table S1**)  Table S1. Gene Lists for the Full Coexpression Network, Clique, and Disjoint Regions
Genes (600): ABCB6, ABHD12B, ACLY, ACSBG1, ACTA2, ACTN4, ACTR3, ACY1, ADAMTS19, ADD3, ADGRA2, ADGRG2, ADHFE1, ADORA2A, AIF1L, AIMP2, ALDH7A1, ALG14, ALOX5, ALPK2, ANAPC1, ANK3, ANKRD23, AP1M2, AP4M1, APC, APIP, APOC1, ARG2, ARHGAP23, ARPC1A, ARPC1B, ARSG, ATG9A, ATP23, ATP5F1E, ATP5PO, ATRIP, AUNIP, AURKB, BAD, BAK1, BLM, BLOC1S5, BOP1, BPHL, BRF2, BST2, BTN3A2, BTN3A3, C12orf43, C2orf15, C6orf47, CA14, CA2, CAMKV, CAPN12, CAPN5, CAST, CBR3, CCDC180, CCDC86, CCM2L, CCNA2, CCND1, CCNE2, CD1D, CD72, CDC25A, CDH1, CDH3, CDK18, CDK7, CDKN1A, CDO1, CDS1, CEBPA, CEBPZ, CENPP, CENPS-CORT, CERS2, CERS6, CFAP95, CGN, CHKA, CHPF2, CHRNA7, CHST4, CHST6, CIITA, CISD3, CKS1B, CLDN6, CLDN7, CLK2, CLYBL, CNMD, CNNM3, CNOT1, CNTNAP2, COBL, COL9A1, COX17, COX20, COX7B, CPT1B, CRMP1, CSNK1D, CTSO, CTSV, CXADR, CYB561A3, CYB5R5, CYP26A1, CYP2S1, DAB1, DBNDD2, DCAF1, DCAF5, DDT, DDTL, DDX25, DDX39B, DDX55, DENND11, DENND2B, DEXI, DGCR6, DHFR, DHFR2, DHRS11, DIPK1B, DNAAF1, DNAJC25-GNG10, DNAJC9, DNLZ, DNMT3B, DPPA2, DPPA3, DPPA4, DPY30, DRAXIN, DSC2, EDNRB, EIF1AX, EIF2AK1, EIF2B1, EIF4A1, ELL3, EMC6, ENOSF1, ENTREP3, EPB41L5, EPCAM, EPHA1, EPHX3, ERAP1, ERCC6, ETFDH, FAAP20, FABP5, FAM133B, FAM149B1, FBLN5, FBXL6, FBXO32, FEN1, FGFR4, FHIP2B, FIMP1, FIRRM, FKBP10, FKBP1B, FKBP4, FOXA3, FOXD1, FOXM1, FTH1, GABRB3, GAL, GARIN5A, GBA1, GCNT2, GCSH, GET4, GGNBP2, GGT1, GH1, GLDC, GMPS, GNA11, GNG10, GNG11, GP1BB, GPC3, GPM6B, GPR137, GPSM1, GRINA, GSTM1, GSTM2, GTF2H2, GTF2H4, GTF2I, GTF2IRD2, GTF2IRD2B, GTPBP1, HAP1, HAUS7, HEATR1, HERC5, HES6, HEY2, HIGD1A, HJURP, HLA-DOA, HMGB1, HMGN2, HMMR, HNF1A, HNRNPA1L2, HNRNPU, HOOK1, HYOU1, HYPK, ICA1, IDH3A, IDO1, IER5L, IFNGR2, IGDCC3, IGFBP7, IGSF1, IGSF3, IL16, ILK, INO80B, INTS8, IPO7, IPPK, IQCJ-SCHIP1, IQGAP2, ISCA1, ITFG2, ITLN2, ITSN1, JAKMIP2, JARID2, JPH1, JPH3, JUP, KANSL1, KCNG3, KCNQ2, KCTD14, KCTD7, KIF1A, KIF4A, KIF5C, KLKB1, KNOP1, KPNA2, KRT18, KRT8, KRTCAP3, L1TD1, LAD1, LDHB, LGALS1, LGALS8, LIN28A, LIN28B, LPAR4, LRCH4, LRMDA, LRRN1, LSM1, LSM14A, LSP1, LTBP3, LTO1, LYPLA1, MACF1, MAL2, MAP2K6, MAP4K1, MAPK8IP1, MARVELD2, MARVELD3, MAZ, MED22, MEST, MFSD2B, MME, MMP24, MOB3B, MPHOSPH9, MRM1, MRNIP, MRPL30, MRPL45, MRPS17, MRPS9, MSANTD3-TMEFF1, MSH5, MSMO1, MST1, MTA1, MTFP1, MTPN, MXD3, MXRA7, MYBBP1A, MYCN, MYO19, MYO5C, NAMPT, NECAB1, NELL2, NHP2, NLRP1, NME1, NME1-NME2, NMRK2, NMU, NSUN5, NSUN7, NUP210, NUP50, NUSAP1, OFD1, OGDHL, OIP5, OMA1, OTX2, OVOL2, PAIP2, PATJ, PCCB, PCGF2, PCSK7, PDCL3, PDE9A, PDGFRA, PDIA3, PDXP, PDZD4, PEA15, PGBD3, PHB1, PHLDB1, PIGW, PIN4, PINK1, PLAAT3, PLEC, PLEKHG2, PLEKHM1, PMEL, PNCK, PNRC2, POLD4, POLG2, POLR2D, POU5F1, POU5F1B, PPAN, PPAN-P2RY11, PPHLN1, PPID, PPIL2, PRDM14, PRDX3, PRELID1, PRICKLE1, PRICKLE4, PRKCB, PRKCZ, PRMT5, PRODH, PROM1, PRRC2A, PSMA2, PSMC1, PSMC6, PSMD4, PTGES, PTPRZ1, RAB25, RAB3B, RABGEF1, RABL2A, RABL2B, RAC2, RAD17, RAD54L, RAP1GAP2, RASEF, RBBP4, RBM14-RBM4, RBM4, RBM4B, RCC2, RCL1, RCN1, REP15, RIOX1, RLN1, RLN2, RMND5B, RNF5, RNPS1, RPL18, RPL23A, RPL24, RPL26L1, RPL35, RPL5, RPL7A, RPRM, RPS2, RPS3, RPS9, RPSA, RPSA2, RRAGD, RRS1, RUMY1, RUMY2, RUMY3, RUMY4, SACK1D, SACK1H, SAPCD1, SARNP, SBDS, SBK1, SCG3, SCGB3A2, SCHIP1, SCLY, SCML1, SCML2, SCNN1A, SCRN3, SCYL1, SCYL3, SERF2, SERINC4, SERPINH1, SETD6, SETDB1, SFRP2, SH2B2, SH3BP1, SH3GL3, SHANK3, SIK2, SKA1, SKA3, SLAIN1, SLC16A10, SLC16A9, SLC25A33, SLC25A39, SLC25A5, SLC27A3, SLC71A2, SLC7A2, SLC8A2, SLIT3, SMC3, SMC4, SMPDL3B, SMS, SNAI3, SNRPE, SNRPG, SNRPN, SNURF, SOX2, SOX3, SPC25, SPECC1L, SPINT1, SPNS2, SPOCK1, SQSTM1, SREK1, SRP19, SRRD, SRSF10, SSB, SSBP1, SSBP2, SSBP3, STAG1, STAG3, STARD5, STAT4, STING1, STRBP, SULT1A1, SULT1A2, SUN1, SUN2, SURF4, SURF6, SYTL2, TAC3, TAF10, TAF1C, TAF6, TAGLN, TBCA, TC2N, TCEAL2, TCF20, TCL1B, TECR, TEDC2, TERF1, TESK1, TFIP11, THBS4, THOC3, THUMPD3, TIMP2, TJP3, TKFC, TLCD3B, TLK2, TMEFF1, TMEM108, TMEM125, TMEM50B, TNFRSF1A, TNNT1, TOMM6, TPM2, TPM3, TRAM1, TREH, TREX1, TREX2, TRIM59, TRIM71, TRIML2, TSPAN33, TSPAN7, TTYH1, TUBA1A, TUBA1B, TUBA1C, TUBA3E, TWF1, TXNDC5, TYMS, UBE2F, UGT3A2, ULBP3, UNC5D, UQCRFS1, USP37, USP44, USP54, UTP11, VARS2, VDAC2, VIL1, VKORC1, VPS28, VPS33A, VPS52, WBP1, WBP2NL, WIPI1, WSCD1, YBX1, YBX2, YPEL1, YTHDC1, ZBTB46, ZBTB8A, ZFP42, ZFPL1, ZIC2, ZNF268, ZNF286A, ZNF430, ZNF443, ZNF519, ZNF551, ZNF593, ZNF625, ZNF770, ZNF799, ZNHIT3, ZPR1, ZSCAN10

Column: mmc4.txt--Unnamed_1
Caption: of genes to display the same trend. Four distinct clusters were identified (Figure 3D; **Table S3**)  Table S3. K-means Clustering Gene Lists
Genes (606): ABCB6, ACLY, ACSBG1, ACTA2, ACTN4, ACTR3, ACY1, ADAMTS19, ADD3, ADGRA2, ADGRG2, ADHFE1, ADORA2A, AIF1L, AIMP2, ALDH7A1, ALG14, ALOX5, ALPK2, ANAPC1, ANK3, ANKRD23, AP4M1, APC, APIP, APOC1, ARG2, ARHGAP23, ARPC1A, ARSG, ATG9A, ATP23, ATP5F1E, ATP5PO, ATRIP, AUNIP, AURKB, BAD, BAK1, BLM, BLOC1S5, BOLA2, BOLA2B, BPHL, BRF2, BST2, C12orf43, C2orf15, C6orf47, CA14, CA2, CAMKV, CAPN12, CAPN5, CAST, CBR3, CCM2L, CCNA2, CCND1, CCNE2, CD1D, CD72, CDC25A, CDH3, CDK11A, CDK18, CDK7, CDKN1A, CDO1, CDS1, CEBPA, CEBPZ, CENPP, CENPS-CORT, CERS2, CERS6, CFAP95, CGN, CHKA, CHPF2, CHRNA7, CHST4, CHST6, CIITA, CISD3, CKMT1A, CKMT1B, CKS1B, CLDN6, CLDN7, CLK2, CLYBL, CNMD, CNNM3, CNOT1, CNTNAP2, COBL, COL9A1, COX17, COX20, COX7B, CPT1B, CRMP1, CSNK1D, CTAGE15, CTAGE6, CTSV, CXADR, CYB561A3, CYB5R5, CYP26A1, CYP2S1, DAB1, DBNDD2, DCAF1, DCAF5, DDT, DDTL, DDX25, DDX39B, DDX55, DENND11, DENND2B, DEXI, DGCR6, DHFR, DHFR2, DHRS11, DIPK1B, DNAAF1, DNAJC25-GNG10, DNAJC9, DNLZ, DNMT3B, DPPA2, DPPA4, DPY30, DRAXIN, DSC2, EDNRB, EIF1AX, EIF2AK1, EIF2B1, EIF4A1, ELL3, EMC6, ENOSF1, ENTREP3, EPB41L5, EPCAM, EPHA1, EPHX3, ERAP1, ERCC6, ETFDH, FAAP20, FABP5, FAM133B, FAM149B1, FBXL6, FEN1, FGFR4, FHIP2B, FIMP1, FIRRM, FKBP10, FKBP4, FOXA3, FOXD1, FOXM1, FTH1, GABRB3, GAL, GARIN5A, GBA1, GCNT2, GCSH, GET4, GGNBP2, GLDC, GMPS, GNA11, GNG10, GNG11, GP1BB, GPC3, GPHRA, GPHRB, GPM6B, GPR137, GPSM1, GRINA, GSTM1, GSTM2, GTF2H2, GTF2H4, GTF2I, GTF2IRD2, GTF2IRD2B, GTPBP1, H2AC17, H3-3A, H3-7, H3C12, H3C13, H3C14, H3C15, H4C11, H4C12, HAP1, HAUS7, HEATR1, HERC5, HES6, HEY2, HIGD1A, HJURP, HLA-DOA, HMGB1, HMGN2, HMMR, HNF1A, HNRNPA1L2, HOOK1, HYOU1, ICA1, ID1, IDH3A, IDO1, IER5L, IFNGR2, IGDCC3, IGFBP7, IGSF1, IGSF3, IL16, ILK, INO80B, INTS8, IPO7, IPPK, IQCJ-SCHIP1, IQGAP2, ISCA1, ITFG2, ITLN2, ITSN1, JAKMIP2, JARID2, JPH1, JPH3, JUP, KANSL1, KCNG3, KCNQ2, KCTD7, KIF1A, KIF4A, KIF5C, KLKB1, KNOP1, KPNA2, KRT18, KRT8, KRTCAP3, L1TD1, LAD1, LDHB, LGALS1, LGALS8, LIN28A, LIN28B, LPAR4, LRCH4, LRRN1, LSM1, LSM14A, LTBP3, LTO1, LYPLA1, MAGED4, MAGED4B, MAL2, MAP2K6, MAP4K1, MAPK8IP1, MARVELD2, MARVELD3, MED22, MEST, MME, MMP24, MOB3B, MPHOSPH9, MRNIP, MRPL30, MRPL45, MRPS17, MRPS9, MSANTD3-TMEFF1, MSH5, MSMO1, MST1, MTA1, MTFP1, MTPN, MXD3, MXRA7, MYBBP1A, MYCN, MYO19, MYO5C, NAMPT, NBPF10, NBPF11, NBPF12, NBPF15, NBPF20, NBPF9, NECAB1, NELL2, NHP2, NLRP1, NME1, NME1-NME2, NMRK2, NMU, NPIPB3, NSUN5, NSUN7, NUP210, NUP50, NUSAP1, OFD1, OGDHL, OIP5, OMA1, OTX2, OVOL2, PAIP2, PATJ, PCCB, PCGF2, PCSK7, PDCL3, PDE9A, PDGFRA, PDIA3, PDXP, PDZD4, PEA15, PGBD3, PHB1, PHLDB1, PIGW, PIN4, PINK1, PLAAT3, PLEC, PLEKHG2, PLEKHM1, PMEL, PNCK, POLD4, POLG2, POLR2D, POU5F1, POU5F1B, PPAN, PPAN-P2RY11, PPHLN1, PPIAL4A, PPIAL4C, PPIAL4G, PPID, PPIL2, PRDM14, PRDX3, PRELID1, PRICKLE1, PRICKLE4, PRKCB, PRKCZ, PRMT5, PRODH, PROM1, PRRC2A, PSMA2, PSMC1, PSMC6, PSMD4, PTGES, PTPRZ1, RAB25, RAB3B, RABGEF1, RABL2A, RABL2B, RAC2, RAD17, RAD54L, RBBP4, RBM14-RBM4, RBM4, RBM4B, RCC2, RCL1, RCN1, REP15, RIOX1, RMND5B, RNF5, RNPS1, RPL18, RPL23A, RPL24, RPL26L1, RPL35, RPL5, RPL7A, RPRM, RPS2, RPS3, RPS9, RPSA, RPSA2, RRAGD, RRS1, RUMY1, RUMY2, RUMY3, RUMY4, SACK1D, SACK1H, SARNP, SBDS, SBK1, SCG3, SCGB3A2, SCHIP1, SCLY, SCML1, SCML2, SCNN1A, SCYL1, SCYL3, SERF1A, SERF1B, SERF2, SERINC4, SERPINH1, SETD6, SETDB1, SFRP2, SH2B2, SH3BP1, SH3GL3, SHANK3, SIK2, SKA1, SKA3, SLAIN1, SLC16A10, SLC16A9, SLC25A33, SLC25A39, SLC25A5, SLC27A3, SLC71A2, SLC7A2, SLC8A2, SLIT3, SLX1A, SLX1B, SMC3, SMC4, SMN1, SMN2, SMPDL3B, SMS, SNAI3, SNRPE, SNRPG, SNRPN, SNURF, SOX2, SOX3, SPC25, SPECC1L, SPINT1, SPNS2, SPOCK1, SQSTM1, SREK1, SRP19, SRRD, SRSF10, SSB, SSBP1, SSBP2, SSBP3, STAG1, STAG3, STARD5, STAT4, STRBP, SULT1A1, SULT1A2, SULT1A3, SULT1A4, SUN1, SUN2, SURF4, SURF6, SYTL2, TAC3, TAF10, TAF1C, TAF6, TAGLN, TBCA, TC2N, TCEAL2, TCF20, TECR, TEDC2, TERF1, TESK1, TFIP11, THBS4, THOC3, THUMPD3, TIMP2, TJP3, TKFC, TLCD3B, TLK2, TMEFF1, TMEM108, TMEM125, TMEM191C, TMEM50B, TNFRSF1A, TNNT1, TOMM6, TPM2, TPM3, TRAM1, TREH, TREX1, TREX2, TRIM59, TRIM73, TRIML2, TSPAN33, TSPAN7, TTYH1, TUBA1A, TUBA1B, TUBA1C, TUBA3D, TUBA3E, TWF1, TXNDC5, TYMS, UBE2F, UGT3A2, UNC5D, UQCRFS1, USP37, USP44, USP54, UTP11, VARS2, VCX, VCX3A, VCX3B, VDAC2, VIL1, VKORC1, VPS28, VPS33A, VPS52, WBP1, WBP2NL, WIPI1, WSCD1, YBX1, YBX2, YPEL1, YTHDC1, ZBTB46, ZFP42, ZFPL1, ZIC2, ZNF268, ZNF286A, ZNF430, ZNF519, ZNF551, ZNF593, ZNF625, ZNF770, ZNHIT3, ZPR1, ZSCAN10

Column: mmc4.txt--Unnamed_2
Caption: of genes to display the same trend. Four distinct clusters were identified (Figure 3D; **Table S3**)  Table S3. K-means Clustering Gene Lists
Genes (562): ABCB6, ACLY, ACSBG1, ACTA2, ACTN4, ACTR3, ACY1, ADAMTS19, ADD3, ADGRA2, ADGRG2, ADHFE1, ADORA2A, AIF1L, AIMP2, ALDH7A1, ALG14, ALOX5, ALPK2, ANAPC1, ANK3, ANKRD23, AP4M1, APC, APIP, APOC1, ARG2, ARHGAP23, ARPC1A, ARSG, ATG9A, ATP23, ATP5F1E, ATP5PO, ATRIP, AUNIP, AURKB, BAD, BAK1, BLM, BLOC1S5, BPHL, BRF2, BST2, C12orf43, C2orf15, C6orf47, CA14, CA2, CAMKV, CAPN12, CAPN5, CAST, CBR3, CCM2L, CCNA2, CCND1, CCNE2, CD1D, CD72, CDC25A, CDH3, CDK18, CDK7, CDKN1A, CDO1, CDS1, CEBPA, CEBPZ, CENPP, CENPS-CORT, CERS2, CERS6, CFAP95, CGN, CHKA, CHPF2, CHRNA7, CHST4, CHST6, CIITA, CISD3, CKS1B, CLDN6, CLDN7, CLK2, CLYBL, CNMD, CNNM3, CNOT1, CNTNAP2, COBL, COL9A1, COX17, COX20, COX7B, CPT1B, CRMP1, CSNK1D, CTSV, CXADR, CYB561A3, CYB5R5, CYP26A1, CYP2S1, DAB1, DBNDD2, DCAF1, DCAF5, DDT, DDTL, DDX25, DDX39B, DDX55, DENND11, DENND2B, DEXI, DGCR6, DHFR, DHFR2, DHRS11, DIPK1B, DNAAF1, DNAJC25-GNG10, DNAJC9, DNLZ, DNMT3B, DPPA2, DPPA4, DPY30, DRAXIN, DSC2, EDNRB, EIF1AX, EIF2AK1, EIF2B1, EIF4A1, ELL3, EMC6, ENOSF1, ENTREP3, EPB41L5, EPCAM, EPHA1, EPHX3, ERAP1, ERCC6, ETFDH, FAAP20, FABP5, FAM133B, FAM149B1, FBXL6, FEN1, FGFR4, FHIP2B, FIMP1, FIRRM, FKBP10, FKBP4, FOXA3, FOXD1, FOXM1, FTH1, GABRB3, GAL, GARIN5A, GBA1, GCNT2, GCSH, GET4, GGNBP2, GLDC, GMPS, GNA11, GNG10, GNG11, GP1BB, GPC3, GPM6B, GPR137, GPSM1, GRINA, GSTM1, GSTM2, GTF2H2, GTF2H4, GTF2I, GTF2IRD2, GTF2IRD2B, GTPBP1, HAP1, HAUS7, HEATR1, HERC5, HES6, HEY2, HIGD1A, HJURP, HLA-DOA, HMGB1, HMGN2, HMMR, HNF1A, HNRNPA1L2, HNRNPU, HOOK1, HYOU1, ICA1, IDH3A, IDO1, IER5L, IFNGR2, IGDCC3, IGFBP7, IGSF1, IGSF3, IL16, ILK, INO80B, INTS8, IPO7, IPPK, IQCJ-SCHIP1, IQGAP2, ISCA1, ITFG2, ITLN2, ITSN1, JAKMIP2, JARID2, JPH1, JPH3, JUP, KANSL1, KCNG3, KCNQ2, KCTD7, KIF1A, KIF4A, KIF5C, KLKB1, KNOP1, KPNA2, KRT18, KRT8, KRTCAP3, L1TD1, LAD1, LDHB, LGALS1, LGALS8, LIN28A, LIN28B, LPAR4, LRCH4, LRRN1, LSM1, LSM14A, LTBP3, LTO1, LYPLA1, MAL2, MAP2K6, MAP4K1, MAPK8IP1, MARVELD2, MARVELD3, MED22, MEST, MME, MMP24, MOB3B, MPHOSPH9, MRNIP, MRPL30, MRPL45, MRPS17, MRPS9, MSANTD3-TMEFF1, MSH5, MSMO1, MST1, MTA1, MTFP1, MTPN, MXD3, MXRA7, MYBBP1A, MYCN, MYO19, MYO5C, NAMPT, NECAB1, NELL2, NHP2, NLRP1, NME1, NME1-NME2, NMRK2, NMU, NSUN5, NSUN7, NUP210, NUP50, NUSAP1, OFD1, OGDHL, OIP5, OMA1, OTX2, OVOL2, PAIP2, PATJ, PCCB, PCGF2, PCSK7, PDCL3, PDE9A, PDGFRA, PDIA3, PDXP, PDZD4, PEA15, PGBD3, PHB1, PHLDB1, PIGW, PIN4, PINK1, PLAAT3, PLEC, PLEKHG2, PLEKHM1, PMEL, PNCK, POLD4, POLG2, POLR2D, POU5F1, POU5F1B, PPAN, PPAN-P2RY11, PPHLN1, PPID, PPIL2, PRDM14, PRDX3, PRELID1, PRICKLE1, PRICKLE4, PRKCB, PRKCZ, PRMT5, PRODH, PROM1, PRRC2A, PSMA2, PSMC1, PSMC6, PSMD4, PTGES, PTPRZ1, RAB25, RAB3B, RABGEF1, RABL2A, RABL2B, RAC2, RAD17, RAD54L, RBBP4, RBM14-RBM4, RBM4, RBM4B, RCC2, RCL1, RCN1, REP15, RIOX1, RMND5B, RNF5, RNPS1, RPL18, RPL23A, RPL24, RPL26L1, RPL35, RPL5, RPL7A, RPRM, RPS2, RPS3, RPS9, RPSA, RPSA2, RRAGD, RRS1, RUMY1, RUMY2, RUMY3, RUMY4, SACK1D, SACK1H, SARNP, SBDS, SBK1, SCG3, SCGB3A2, SCHIP1, SCLY, SCML1, SCML2, SCNN1A, SCYL1, SCYL3, SERF2, SERINC4, SERPINH1, SETD6, SETDB1, SFRP2, SH2B2, SH3BP1, SH3GL3, SHANK3, SIK2, SKA1, SKA3, SLAIN1, SLC16A10, SLC16A9, SLC25A33, SLC25A39, SLC25A5, SLC27A3, SLC71A2, SLC7A2, SLC8A2, SLIT3, SMC3, SMC4, SMPDL3B, SMS, SNAI3, SNRPE, SNRPG, SNRPN, SNURF, SOX2, SOX3, SPC25, SPECC1L, SPINT1, SPNS2, SPOCK1, SQSTM1, SREK1, SRP19, SRRD, SRSF10, SSB, SSBP1, SSBP2, SSBP3, STAG1, STAG3, STARD5, STAT4, STRBP, SULT1A1, SULT1A2, SUN1, SUN2, SURF4, SURF6, SYTL2, TAC3, TAF10, TAF1C, TAF6, TAGLN, TBCA, TC2N, TCEAL2, TCF20, TECR, TEDC2, TERF1, TESK1, TFIP11, THBS4, THOC3, THUMPD3, TIMP2, TJP3, TKFC, TLCD3B, TLK2, TMEFF1, TMEM108, TMEM125, TMEM50B, TNFRSF1A, TNNT1, TOMM6, TPM2, TPM3, TRAM1, TREH, TREX1, TREX2, TRIM59, TRIML2, TSPAN33, TSPAN7, TTYH1, TUBA1A, TUBA1B, TUBA1C, TUBA3E, TWF1, TXNDC5, TYMS, UBE2F, UGT3A2, UNC5D, UQCRFS1, USP37, USP44, USP54, UTP11, VARS2, VDAC2, VIL1, VKORC1, VPS28, VPS33A, VPS52, WBP1, WBP2NL, WIPI1, WSCD1, YBX1, YBX2, YPEL1, YTHDC1, ZBTB46, ZFP42, ZFPL1, ZIC2, ZNF268, ZNF286A, ZNF430, ZNF519, ZNF551, ZNF593, ZNF625, ZNF770, ZNHIT3, ZPR1, ZSCAN10
